Source: Rummagene, which extracts columns of genes from supplementary tables. Genes are given as human symbols even where the study used another organism, and not in the table's order.

Genes (165): PDP2 EIF4A1 NTN5 PDE3A ARMCX1 ATP2A1 ADAMTS5 PTTG1 CCDC40 C11orf96 PDLIM3 SCG2 FAM229B ADAM8 GPR75 RERGL SLC30A8 PTGFR CD22 HEATR3 DOC2B DCXR SLC44A3 C1QTNF4 KBTBD7 SERTAD4 DHRS4 EYA4 LRRC37A DAZAP2 REXO5 ANKRD44 MYO7B KRTCAP2 SOBP WDSUB1 ADGRB1 RASA4B NAV2 AMIGO1 SIRAL2 CCNB2 POLN NCAPG FRRS1 SHISA2 MX1 STAC3 NPY1R DHRS4L2 GAD1 TRIM66 TACR1 HEPH AOX1 CREG1 ZSWIM5 NRCAM EYA2 ZNF483 GTF2A1L COLGALT2 COL7A1 NTN4 RRM2 H2AZ1 EMP2 CD72 GNAL PILRB ZNF492 ERV3-1 ADORA2A SGO1 HSPA1B ZXDB TMEM248 CDH22 NQO2 MPPED1 THRB EPYC ATAD3C NEFM RIMBP2 OTUD1 LILRA6 FMN1 DUSP16 TUBB3 BCAN PRKAG1 ESPNL F13A1 CNNM2 MAD1L1 POU2AF1 ZXDA CD163L1 C15orf61 LRRC37A3 LRRC37A2 BEX5 MPL ZNF846 COL23A1 LRRC66 GLIS1 DUOX1 TPX2 NPIPA5 CORO2A GRIN2A CEP295NL MTERF4 RND2 SLC35F1 LRRC3B USP27X ERICH1 RNF133 CHCHD7 IRF2BP2 ZNF561 GTSE1 GSTM3 ALX4 MATCAP1 CD163 RPRD2 DLGAP5 PLA2G4B PRKAR2B CX3CL1 NR2E3 MYO7A UBQLN2 TBC1D3 KDSR CYBRD1 KIF20A PLXNA3 TXLNB STAB2 TCF23 RNF11 VGF PLA2G4C LY6H CCDC144A PNRC1 HPSE2 HEBP1 JPH3 SAP30L BIRC5 SLAIN1 NXPH4 STON1-GTF2A1L WASHC1 MKI67 THPO SLAMF8 MXI1 ASAH2
Column: jciinsight-7-160274-s010.txt--SYMBOL
Caption: Supplemental table 3

Genes (166): PDE3A LILRA6 FAM229B CD72 C15orf61 STON1-GTF2A1L DUOX1 LRRC37A3 NEFM PNRC1 CD163L1 TMEM248 CREG1 CX3CL1 RIMBP2 PILRB HPSE2 SLC30A8 TACR1 DHRS4L2 MPPED1 POU2AF1 FRRS1 CYBRD1 NR2E3 F13A1 PDP2 IRF2BP2 DHRS4 MAD1L1 DUSP16 BEX5 NAV2 SLAMF8 SYT15B RERGL AMIGO1 ALX4 STAB2 PLA2G4C ATP2A1 CCDC40 ANKRD44 GRIN2A CD163 MYO7B ASAH2 ERICH1 RRM2 ZNF846 TUBB3 SLAIN1 HSPA1B KBTBD7 CCNB2 THRB NTN5 LY6H NRCAM BIRC5 ZXDA MPL ZXDB DAZAP2 RNF133 HEATR3 POLN SLC44A3 MXI1 SGO1 RPRD2 TBC1D3L GAD1 LRRC37A2 EPYC ADAM8 COL23A1 NQO2 GTSE1 BCAN CCDC144A PLA2G4B ESPNL DCXR LRRC3B CORO2A WDSUB1 MX1 NCAPG PLXNA3 LRRC37A MATCAP1 SAP30L TXLNB ADORA2A EIF4A1 RNF11 ERV3-1 CHCHD7 GNAL GPR75 MTERF4 KDSR RND2 EMP2 OTUD1 ADGRB1 C1QTNF4 ADAMTS5 PTGFR NPY1R CDH22 SERTAD4 COLGALT2 AOX1 GTF2A1L NPIPA5 GSTM3 H2AZ1 SOBP ZNF492 PRKAR2B ZSWIM5 LRRC66 SCG2 EYA4 JPH3 ZNF483 CD22 TPX2 USP27X REXO5 COL7A1 MKI67 THPO EYA2 WASHC1 SHISA2 C11orf96 SLC35F1 FMN1 NTN4 ARMCX1 ATAD3C DLGAP5 SIRAL2 KRTCAP2 KIF20A TCF23 CEP295NL STAC3 GLIS1 HEPH TRIM66 HEBP1 MYO7A NXPH4 DOC2B PDLIM3 UBQLN2 CNNM2 PTTG1 PRKAG1 ZNF561 RASA4B VGF
Column: jciinsight-7-160274-s010.txt--Ensembl_ID
Caption: Supplemental table 3

Genes (1279): IFT81 PLEKHA5 CLTB PHLDA2 GOLGA8B FRAS1 SORBS3 TICAM1 AP3B2 CDH3 RNH1 SDC1 SPRED3 RUNDC1 BHMT2 RBM6 CAMK1D ZNF439 HAS3 CD9 VDR A4GALT NXPH3 EXTL3 NKTR CLU VEGFD EFHC2 ITM2B GPR157 KRABD5 CBLN1 SLC39A13 MTERF2 ZNF319 PPP2R5B DNASE1L1 RBM38 OLFM1 GNS RASL12 RASL11A CARD10 PRKG2 PPP1R16B TSPAN7 DLGAP3 LRRC47 GID8 ARHGEF15 CALHM2 NPW MCM8 ORAI1 TINAGL1 C1QTNF1 BOC GLRX5 KITLG UTS2B ENO2 PECAM1 SLC43A3 LIN7A ECHDC2 CPTP POLG2 FOXC2 ACP5 PRG4 C5orf63 ZNF214 RAB11B BCAR1 MEX3D PSTK ZNFX1 SHANK3 STAT5A C11orf96 PLBD2 CCN3 GBP4 SLC22A16 EHD2 GTPBP6 PNRC1 CBR3 TAB3 CTDNEP1 FAM227A GPNMB CFAP20 RAVER1 SAMD5 ZNF676 TNK1 CIMAP1B DOC2B RRAD MAP3K3 NSUN6 LMCD1 ARSI TRAK1 LMF2 ZNF764 CNNM2 LRP5 AXIN1 HEG1 GSTO2 CEBPB IRF2BP1 ARHGAP1 EXT1 VCF1 RIPOR1 TEKT3 CYP3A5 SH3RF3 CSF2RB SLC3A2 ITIH5 SIRPA PNPLA2 TECR ATN1 GLIS1 RNF208 TMEM200B DHFR REM1 NOTCH3 CD163L1 PAK3 SLC35B2 SCAND1 SLC61A1 HLX GSTM3 GIPC3 MGAT1 PCBP1 SLC12A2 MARCKS ZNF628 PACS1 RAB5C ZNF835 PAM16 FLOT2 HRH2 ADM5 ZBTB22 RASA4B ACVR1 VIM MYO5B ZNF528 GAS6 DAAM2 AADAT ZNF264 SCARF1 ASMTL PCOLCE2 SHARPIN COL7A1 SPDYA SPPL3 LY6E SNTA1 HSD3B7 TMBIM1 ALDOC ROBO4 RGS3 IGFBP4 DCXR MAP1LC3A HOXC10 MKX PDLIM1 ZNF266 LRRC75A GJB2 TP53I11 ZNF687 TEX15 TSPAN14 HIPK1 PDLIM2 ZNF768 PLGLB1 ZNRF1 TGFBR2 DCDC1 ZNF189 KANK3 SPRY3 HLA-DPB1 GABRD DUSP7 GUCA1B BDNF RMDN2 ANKRD53 NOX4 PCSK1N CCDC144A RASA3 KAT6B CD74 ZNG1E GRID1 CEBPA PCDHB8 PLXNB2 INF2 DNAH2 FRMD8 CCDC127 SH2D3C LTBP2 SRM ZNF777 TMEM250 TMEM50A NOAZFP C1orf198 ZNF891 FBRSL1 ANKRD36B MME MED16 COL8A1 CCDC3 GAS2L1 MAGOHB SGCA DUSP6 LGMN NRARP LBH FHL2 SNX33 ETV6 PKIG CNTRL TIMP2 MGLL MRAP2 CENPB PHEX UPF3B ABHD14A SSH1 CSTB MRPS14 C12orf60 DDX28 CEP128 TMEM9B CCM2L PABPC1L IRF2BPL BAMBI CLPTM1L ZNF85 LOXL1 SEMA6B SPA17 TLNRD1 ATP6V1F BRSK2 FAM3A ZNF226 ZNF792 LAMC2 ARF1 NTN4 ANKRD36 ADIRF YWHAH GYPC REPIN1 CCDC122 TIMP1 GPR173 IL7 PCDHGA7 LRRC24 FOXP4 CEP162 GALNT15 SLF2 PCDH1 TMEM160 HNRNPA1 MMRN2 SYN1 RNF130 TENM1 ARHGAP23 EPN1 EPAS1 NT5C3B HSD17B6 WBP2 ABCA3 PON3 ZER1 LRWD1 SLC35F1 CASQ2 CLEC14A SCUBE3 SMAD6 KLF2 MAPDA FN1 ZNF846 HSPA1B SUN2 CNTN3 PRMT9 NME7 TRABD2B LYL1 FTH1 EMP3 HTRA1 TUBB6 EBLN2 LAMP1 NOS3 CRIM1 PTPRR RHOC PRCP IL17D PHF13 SHROOM2 MCAM MARCHF2 ZNF585A TSPAN4 ZNF418 ERMARD NR1H2 AKIRIN2 TMEM54 ZNF471 CCDC146 ARL2 ZNG1F HPS6 RFX1 ALS2 RAB3IL1 RAP2B PEAR1 ZXDB AGAP6 BCL2L1 RNF11 SYNGR2 FOXC1 JAM2 POFUT1 CLSPN RSRP1 SFRP2 ZNF721 TMEM51 FHL3 GRIA3 HSPA1A EFEMP2 TMEM39B DPYSL4 VPS11 HLA-F HLA-C WBP2NL GPC4 NOTCH1 MCOLN3 EFCAB7 FSCN1 TMEM88 NELFB CLPP SH3BP4 ZBTB7B CRAT BCAM STING1 HEBP1 MAP7D1 GOLGA8A SEMA3F TRPC6 ZXDA MIF CYP27A1 PCDHGC3 ERICH1 CCDC30 FTL ARRB1 ZNF208 HIC1 MAFB PPIL3 ZNF726 VSIR LRRC37A3 RNF133 JPH3 TERF1 MAGEH1 PTGFRN PHF19 TBXA2R CLDN5 GAMT THBS2 DHRS3 ZNF160 RGS1 LRRC32 GATA6 CDH5 MCF2L2 FASTKD1 SAFB2 GAS1 IRS4 PLA2G4C COXFA4L2 RBM25 ZNG1A ZNF503 PCDH12 CNGA3 PPP1R3D BMP6 SCAF1 NINJ1 PRTG TAX1BP3 PLCD3 DNAJC30 MYOC FLYWCH1 PTDSS1 MDFI ISCU ADRA1B MNT PABPN1 HMGN1 ESAM CCDC14 XAF1 SHISA5 SLC22A17 CXCL16 GTF2A1L PARG PPM1F SLC35B3 DEGS1 SPATA18 CARHSP1 ZNF853 SLC25A27 FBXL14 PRRG3 LHX6 PIH1D2 ZDHHC12 SHPRH RPAP2 NASP FABP5 ZNF429 CYFIP2 IMP3 MYORG SELENON FAM50B FCMR FBLIM1 FGF9 PRL PPP1R14A VAMP3 TMEM185B DEXI CHERP KIF19 NEK6 AMFR ZNF492 NBPF19 SEM1 CPS1 DAZAP2 NR2F6 DECR1 TTLL5 HSD17B4 LZTS2 TTC17 LYSMD2 RPS6KA5 TBCC DACT3 AQP1 COPRS SLC44A2 DGAT1 ABHD8 SOX18 TLN1 SMIM29 MICB SCARB1 PCLO ZDHHC8 KIAA2013 LRRC37A HOXB2 MYL12A TRIM47 PRELP SHISA4 FZD4 TBC1D3 RPP25 NIBAN2 ZNF574 DHRS4 WASHC1 FOXS1 ABT1 ZNF662 SUSD2 GPR176 NUDT13 PLIN3 COPS6 ADRA2A NHS MAPK7 GRK3 RASIP1 BAG3 EDC4 TMEM115 FAM133B AIP UBTD1 ACOT7 TIE1 PSMC6 DCN DMTF1 NOVA2 ZNF213 MLLT1 SENP3 CCDC191 ITGB5 NPHP1 ZFPM1 CCDC181 FADS3 SERTAD2 TESK1 NAA38 ZNF865 ABCA2 C6orf163 ESPNL RARA SLC15A3 FXYD5 NCEH1 IP6K1 N4BP2 ARTN PTPN9 NHSL3 PPP1R13L GNA12 ZNF780B MPHOSPH9 INTS6 ST6GAL1 NDNF SYDE1 DNAJC28 CRIP3 DHCR7 REV3L MSX2 SACK1D RARRES2 EIF3C FAM43A ZNF414 LRRN4CL BCL11A MN1 NFATC1 IQSEC1 MRPS25 GPC6 MAPK3 SIX5 HAP1 PRRX2 JAKMIP2 B3GNT7 LAGE3 ZNF99 TEAD4 SMIM8 HUNK PLXND1 SRBD1 PLA2G2C TGFBRAP1 CABYR MGP ALKBH5 ANGPTL1 ALG13 BEST1 ZNF408 C8orf58 STRADB REPS2 PLAT NFATC2 VWF SLC45A4 ATP6AP1 MMP28 CDK15 ARL17A WSCD1 LRP1 APLNR RNF148 ZNF75D TNFSF12 ANO2 SNAP25 RRAGA THAP4 MTIF2 BAHD1 ELF4 CLHC1 MISFA EHD4 MALL ZC3H3 LAMB2 ABCC5 PIN4 PSMC1 FAM117A PKN1 CD24 AKAP7 SAXO6 ZNF404 COMP ZSCAN18 FPGT-TNNI3K AHDC1 ESYT3 CAV2 ZNF117 ZNF431 GRIA2 TGFB1 CDC42EP1 MRPL34 PDE2A CD276 PSME4 PI4K2A CTF1 ZNF782 GYS1 PSMB9 DNAAF11 LUC7L3 PRMT2IP ADIPOR1 H2AX DVL1 HHIPL1 CCND3 TET2 DNAJB1 CNRIP1 CEBPD SUGP2 CST3 MAP2K1 ETFDH SPICE1 CD81 GRK2 ZRSR2 IL18R1 FZD8 METTL26 TBCE PAPOLB IRF2BP2 FUT1 DIRAS2 KIF26A METRNL RNF41 VPS18 TRMT9B LIPA TNFRSF1B CYB5R3 ISLR PCGF2 GNB1 REXO1 ZNF90 ASB13 IQUB CRLF1 ZNF83 MISP3 EPHA2 ERAP2 CHST14 LRP12 GALNT18 AMIGO1 CMYA5 MBOAT7 NEK3 OR52N1 RHOBTB2 ZNF823 SH3BGRL3 HS6ST2 MIF4GD ELK1 MACC1 PTGIR SHB GRIP1 MB21D2 IRAK1BP1 MAP1S ZNF682 RAD52 C12orf57 CD59 TMEM144 LRP3 MPG ECRG4 NGRN XAB2 NRGN RNASE1 MFAP4 KCNQ4 MRGPRF SLC48A1 CRKL ABI3 SDR42E1 DERA CBX4 S100A10 PRAG1 ALDH4A1 EHD1 HDAC5 PADI2 CORO2A DGCR2 BCL7C ECEL1 ZNF91 NR1D1 OR2AG2 YIPF3 SDR39U1 C11orf68 ATP13A4 SELP TIGD5 HLA-E IFNGR2 PTGIS GALNT7 RUSC2 VWA1 KCNJ12 ZSCAN30 TLE5 EIF3G TMEM248 KLF13 RBM42 SCARF2 CHST15 ANG GSDMB CD69 PDGFB CYS1 RAB11FIP5 C1orf115 TLE3 BCL7B CRTC3 PGM1 DBP SPEF2 MYO1D RFLNA DVL2 ITM2A SPACA6 CCDC71L ZGRF1 PHLDA3 SPATA7 NDUFC1 ZNF587 GABARAPL2 TTC38 TNS2 MAP3K11 FOXK1 ATP1A2 DNAI7 JUND VAMP2 CCDC138 GOLGA6L10 DGKE RTL8B C15orf61 KLHL36 ZFP64 RBBP8 GFOD2 RGS9 PDGFRB XRCC2 NBL1 CX3CL1 MRE11 THEM4 ISYNA1 FST ZFAND2A MRPS2 ARMCX4 LTBP3 NYAP1 RASD2 GPC1 RAMP2 TOP1MT RFLNB PHF23 KIRREL1 EFEMP1 ZNF605 ZNF594 MFNG PRPH2 UNC80 C12orf75 TSPYL2 STK33 SGPP2 SLIT3 CKLF GPER1 RGS2 CTSF TDRD12 NEFM MECP2 MTERF1 ZBTB4 ZNF787 NBPF15 HLA-B LARS1 ZNF211 NUAK1 ACKR4 RAI1 MARVELD1 EFHD2 BRCA1 AGAP5 YTHDF1 CANT1 KIFC3 DRC11 ZHX2 NGEF GNA11 FSIP2 GIT1 TPRG1L ZNF440 KLHL26 POLR2C ZNG1B TNFRSF21 HPS1 SPTLC3 PKD1 ZNF397 ZNF700 ZNF224 UBE2D2 SLC20A2 CDS2 CCDC126 KCNMB3 GIMAP1 CIC MAF1 TMEM204 PTBP1 BTBD2 CLDN11 BICRA PTPRJ CPLANE1 BCL9L ARNT2 KRT18 CRADD SGPP1 CENPK FANK1 KCNK15 MSC CSMD2 ZCCHC24 COL8A2 CBX7 H1-10 ATP6V0E1 GLIS2 GLI1 SLC27A6 NAPEPLD ZNF345 WFS1 PLCL2 LSAMP ZZZ3 ZNF727 YJEFN3 CD320 PTTG1IP RAB35 ZDHHC11 PPDPF RTL8C PMP22 PAPSS2 NIPAL4 VASN GMEB2 TAGLN2 TMEM132E CCDC85B ZSWIM4 MTERF4 AEBP1 PEA15 PRKD2 CSF1 ACVRL1 NQO2 CEP57L1 RHOB WDR27 CCDC92 MS4A2 CLIP3 ZBTB7A DCLRE1B ADPRH HDAC8 ETV5 ATOSB UBE2T TSGA10 GOLGA6L9 CDIPT STK40 DMXL2 ZNF672 LRRC37A2 S1PR1 ATP6V0E2 LRRC34 ZNF805 TMEM109 LMO2 RAB32 RIN3 RAB3A ZNHIT2 AJM1 GALNT13 NAA35 ANKRD26 ZNF322 SKI HELLS HOXA7 VAT1 ANGPTL2 NMB PABPC4L CDCA7 NDST1 AJUBA MIEF2 RGPD2 EGFL7 ZNF737 TFE3 MKNK2 ATP9A AMOTL2 IGFBP7 PPWD1 WBP1L ADO NAIF1 ZBTB7C ITGB4 PPM1E FSTL3 TRIM8 SOCS1 SOD3 TUT1 PLEKHO2 ZNF558 ZBTB47 UBE2S DRC5 ERV3-1 WWC3 RELA PEPD ZNF730 PTPN13 TIMM23B CLEC4F SERPING1 DIPK2B ACER2 FIBP FGFR1 MARK4 CLDN23 IER5L CFAP44 JAGN1 KCTD2 LRATD2 SLC2A11 MTIF3 PILRB SHTN1 TNFRSF1A SLX9 FAM89B PIK3C2G ARHGEF10L EIF1B SPNS2 BRI3 MAGEE1 DKK3 PXDC1 RGPD8 SYT9 HSPBP1 RTL8A REX1BD SFT2D3 LRRC17 DSG2 CPXM2 NPM1 BPHL SRC CAMSAP1 TFEB GRK6 PIK3CD CXXC5 DHRS13 RTN4RL2 BMS1 PMFBP1 PI16 AASS PLEKHF1 ZNF454 KIF21A PHF1 PLB1 SIPA1L3 MATCAP1 CYP4V2 FBLN7 ZBTB45 ITGA3 HHEX UBQLN2 CFAP70 CREG1 FJX1 DMGDH ANKRD36C TCAF2 THAP7 CERS2 FGFR3 GPR146 SH2B3 DCHS1 ITGBL1 WIZ NCBP2AS2 MEF2D MAP3K10 ZNF718 LRRC8A ADCY9 DAP FNDC4 ADAM15 SPTB SCHIP1 PLD3 PITHD1 SLC16A11 ZNF320 TUSC2 GNAI2 JDP2 GABRB3 ENAM ANKH TRAF3IP3 CETN3 THRA GRID2 RPAIN SPSB1 CD151 ELAVL1 NAA60 KIF15 RAMP3 FOXL1 SYT11 HCFC1R1 TSPO FLI1 BOK LARP6 THAP11 ATP13A2 ENPEP SLC24A2 RSPO3 EVA1B TMCC2 COL28A1 ZNF514 ADAT2 EXOC3L4 PON2 SF3B4 ARHGEF17 SLC9A1 LASP1 PDK2 TOM1L1 PTGER4 PPP1R18 MPL R3HDM4 ARL8A CHCHD10 LIAS TBC1D2 ACKR3 SIRAL2 CPAP IFT25 HLA-A PNN NPC2 ZNF469 RIOX1 NBPF20 RAB43 LOC728392 NEK1 NSMCE3 WDR70 PLEC DNLZ HOXD8 ANKRD9 ERC2 ECE1 YDJC CTIF DPYSL2 ENG NUP62 ADCY5 PELI3 CYP1B1 PWWP3B OTUD1 ABO ZNF385A SOX15 PCIF1 PDCD4 ZNF358 SUMO3 GNB2 TUSC1 RNF126 ABTB1 GRINA DZIP3 RAPGEF1 CCN5 YARS1 ESYT2 GIMAP6 COL4A5 LRP10 ARHGEF2
Column: jciinsight-7-160274-s009.txt--SYMBOL
Caption: Supplemental table 2

Genes (1276): CDK15 SLC43A3 CD24 CNTN3 ZNF605 TMEM109 NFATC1 MTERF4 RRAD CCDC181 PCSK1N UTS2B ENAM ZDHHC12 BAG3 CLPP TPRG1L ANKRD53 PRRX2 DHRS4 CNNM2 ANKRD36C H2AX LRP10 RAB5C ABTB1 CFAP20 HSD17B6 TENM1 FABP5 RTL8A TMEM185B SPRED3 MAP1S CYFIP2 ADPRH CD69 SYDE1 PARG LAMC2 NKTR HNRNPA1 CFAP44 ITGB5 POLR2C SLC35B2 PLB1 MCF2L2 A4GALT ABCA3 CD74 TAGLN2 ATP6V0E1 NEK1 PI16 TMEM9B SACK1D PPP1R14A PDCD4 FHL3 PNPLA2 NBPF20 GIMAP1 RGPD2 JAM2 TICAM1 INF2 ARHGEF10L THAP11 CD59 ERMARD HLA-DPB1 CIMAP1B LTBP3 LTBP2 DDX28 ZDHHC8 ELF4 NIBAN2 CRIM1 GTPBP6 GRINA TNFRSF1B CCDC92 SH3BGRL3 ZZZ3 SLC25A27 NGEF NQO2 ZNG1A ARNT2 NT5C3B ZNF718 PAK3 HLA-E RIN3 PLEC BCL2L1 UBTD1 MARK4 TOP1MT JAKMIP2 ERICH1 LIPA HAS3 SPSB1 DNASE1L1 PILRB ZFPM1 MFNG SLC22A17 LBH CCDC30 SNX33 ZCCHC24 BCL11A VAT1 FAM3A CBX4 ITIH5 LY6E ZNF558 ZNF780B NSMCE3 GIPC3 COL8A1 IFT81 RAP2B IQUB SERPING1 HSPA1A CYP3A5 VCF1 TOM1L1 AP3B2 ANGPTL1 ZNF594 MCOLN3 BMS1 MAGEH1 ECEL1 NHS NBPF19 GAS2L1 DERA SPNS2 SHPRH ANGPTL2 RASIP1 GAMT CLDN11 ABO MGLL DCXR PDGFB SLC39A13 ZNF853 LRRC75A ARMCX4 HOXD8 WBP1L COL7A1 PRMT9 GABRB3 TLNRD1 PTTG1IP ACP5 GRIA3 IQSEC1 RAD52 CHCHD10 AKIRIN2 PRELP ADAT2 RBM25 PHLDA2 GYPC CAMK1D NAPEPLD MN1 GPER1 SAXO6 ZFAND2A ZBTB45 CORO2A CIC ANKRD36B MS4A2 KCNJ12 ADM5 PHF19 MMP28 PXDC1 CCDC138 TFEB ZNF865 FOXP4 LRRC37A SIPA1L3 YARS1 ABI3 POLG2 CCND3 CANT1 SHTN1 C1orf198 MKX MAP3K11 CTSF C12orf60 PIK3CD MFAP4 C5orf63 WSCD1 TMEM248 RNF11 AASS NOVA2 HPS1 MAGOHB NUAK1 CD276 ZBTB47 PRTG ZNF75D BPHL C1orf115 PRL SHARPIN ZNF418 ACVR1 NPHP1 ERV3-1 PLIN3 ANO2 GOLGA6L9 BCAM ZNF700 GRID2 PDK2 PDGFRB DRC5 SLC9A1 RPP25 ZNF99 IRF2BP1 C8orf58 TIGD5 PTPRR ZNF662 CMYA5 MED16 LAMB2 FJX1 GPC6 NUP62 YDJC GLI1 ZNF687 KAT6B AJUBA KLF13 NEK6 CEP57L1 ATP6V0E2 CBLN1 TMEM132E LRWD1 IRF2BP2 CD81 LRRC32 PIN4 SORBS3 ZNF264 SLC2A11 MYL12A ZSCAN30 RAB35 LYL1 CCDC144A RGS2 EXT1 NGRN ZHX2 MRE11 CCDC3 EIF3C DMTF1 HSPBP1 CEBPD CHST14 EMP3 RAMP2 SPEF2 RASL12 RNF126 GID8 ZNF440 PLD3 ZNF226 ZNF385A MCM8 NFATC2 PABPN1 ZXDA COL8A2 TUSC2 NAA60 ALDOC PPP1R13L CLHC1 SOX15 DAZAP2 SUN2 ABT1 ZNHIT2 ZNF429 IQCJ-SCHIP1 REV3L PCDHGA7 HHEX FGF9 ZBTB22 CST3 NAIF1 NASP ESPNL MYO1D NEK3 BTBD2 RGPD8 ASB13 MAPK3 DGAT1 TUBB6 STK40 ALS2 MIF KLHL26 CCDC14 IGFBP4 UBE2S CD320 WDR70 ZNF672 SYN1 HEBP1 VDR ZSCAN18 ABHD8 PPWD1 SRC NOTCH1 REXO1 PLA2G2C LRP1 MTERF1 EPHA2 FSIP2 ISLR ANKH COMP BMP6 NAA35 LARP6 NDNF PTBP1 NPW SAMD5 MARVELD1 RASD2 ZNF792 PPDPF NYAP1 IL18R1 FGFR1 NDST1 TRPC6 SPTB SYNGR2 FN1 GAS1 PON2 SPTLC3 FUT1 ETV5 CPLANE1 ZNF90 AMOTL2 LRP12 RBM42 NHSL3 SLC22A16 TMBIM1 SDR42E1 SPPL3 NOTCH3 YIPF3 ZNF727 PIK3C2G PEA15 TMEM204 MBOAT7 HELLS ZNF211 PABPC1L SUGP2 MYO5B GALNT7 DNAH2 OLFM1 ZNF574 FOXC1 SPDYA TMEM39B DNAJC30 SH2B3 PLCD3 EXOC3L4 DUSP6 ZFP64 PPP1R3D TMEM144 AGAP5 PCLO SHISA4 WFS1 ZNF214 ANKRD36 FOXS1 CALHM2 FIBP RHOC GRK2 GAS6 CCN3 DHRS3 NPC2 NOX4 RAB32 SRM CAV2 PPIL3 CDIPT PALS2 RSRP1 TIMM23B DPYSL2 LRRC17 TMEM160 SHB ERC2 VWF BDNF STING1 FLOT2 ZNRF1 AMFR ACVRL1 ZBTB7A COL4A5 TDRD12 SELENON SPRY3 HLA-F ALG13 NBPF15 ATP13A4 LASP1 DNAAF11 C1QTNF1 WASHC1 IL17D HTRA1 CRADD SUMO3 CEP162 MEF2D NELFB MRPS14 TMEM115 TGFBRAP1 ZNF587 RGS1 ADO ZNF846 CCN5 HHIPL1 MKNK2 MRGPRF ZNF208 IER5L SLX9 MISFA ZSWIM4 HSD17B4 ARHGEF17 LRP5 PRMT2IP GUCA1B ISYNA1 VPS18 C12orf57 IGFBP7 CABYR ESYT2 SEMA3F MRPS25 PPM1F PGM1 SGCA RPAIN CCDC122 SLC12A2 THBS2 ZNF891 PTPRJ PSMB9 PLA2G4C ZNF676 GABARAPL2 DNAJC28 ZNF787 TEAD4 DNAJB1 GABRD ZNF319 EIF1B FOXC2 LAGE3 ACKR3 C11orf68 PADI2 SOD3 ENPEP METTL26 FSCN1 DRC11 DPYSL4 ANG NR1D1 RGS3 ZXDB CPTP GIMAP6 ZNF439 NR1H2 FBRSL1 KIAA2013 LRRC24 LUC7L3 JPH3 FBLIM1 LARS1 CYB5R3 CYP1B1 KCNQ4 LRRN4CL CNGA3 FGFR3 EPAS1 NOS3 GSTM3 LOXL1 TERF1 VWA1 TNK1 GPR157 HEG1 MAP3K3 KIF15 CSF2RB FRAS1 PRCP IFT25 FRMD8 TNS2 YTHDF1 WDR27 RHOB ATP6AP1 DCDC1 PABPC4L SOX18 PTDSS1 HSPA1B GRK6 GRIP1 GNB1 DCHS1 TTC38 MGAT1 SCAND1 IRS4 ZNF431 NSUN6 ZNF726 SUSD2 TTC17 ABCA2 TEX15 RAB3A SH3RF3 TIMP1 FAM89B PIH1D2 CRTC3 TRMT9B GPR146 ARL8A LMF2 DGKE LRP3 MALL RGS9 SKI CXXC5 KANK3 SDC1 DZIP3 BEST1 MATCAP1 SNAP25 KIRREL1 CSF1 LZTS2 RARA RIOX1 ZNF469 PSMC6 VSIR NTN4 PLGLB1 GATA6 RFX1 ZNF682 SFRP2 WBP2NL TMEM250 NPM1 ARRB1 PLEKHA5 GALNT13 RHOBTB2 FAM227A MAP1LC3A CLTB GSDMB PHLDA3 AHDC1 ZRSR2 CPXM2 ATOSB SNTA1 DVL2 RASA3 ELAVL1 TBCC ETV6 GPC4 ZNF213 HDAC5 PNRC1 CYP27A1 MSX2 EBLN2 SCAF1 PRPH2 CCDC127 KLF2 TIMP2 BCAR1 PKIG PEAR1 ATP13A2 PHF1 ADIRF PCDHGC3 BICRA GPNMB CHERP ENG HLA-B LMO2 KCNMB3 SIRPA GFOD2 RASA4B SGPP1 SLF2 AEBP1 ARHGEF15 B3GNT7 RAB11B SLC16A11 GBP4 ANKRD9 RRAGA RBM6 DEXI SCUBE3 CDH3 LRRC37A3 TUSC1 CDS2 ALKBH5 ZNF224 MIF4GD GMEB2 ARL2 THAP7 ZNF764 MDFI PEPD ISCU CTDNEP1 LYSMD2 MTIF2 ZNF823 ZNF358 PSME4 KIF19 JUND CCDC191 C12orf75 PWWP3B ZNFX1 PKN1 LRRC34 CD9 HOXB2 JAGN1 ZER1 NMB GYS1 STAT5A SLC48A1 KIFC3 BOK ZNF782 ITGB4 LRRC8A CYS1 RNF130 CSMD2 ZNF730 ZNF160 PI4K2A HUNK STK33 ITGBL1 IL7 TSPYL2 GLIS1 CBX7 FAM133B TLE5 FAM117A RBM38 RAPGEF1 LGMN INTS6 MTIF3 ELK1 SYT11 EHD1 ZNF414 TRABD2B MGP NXPH3 ITM2A BAMBI SHANK3 HDAC8 PLXNB2 ZBTB4 LRRC47 RMDN2 HRH2 SEM1 AADAT CEBPB TNFRSF1A IRAK1BP1 MAP3K10 PHEX LMCD1 MLLT1 ARL17B ATP9A EHD2 TRAF3IP3 UPF3B ESYT3 RTN4RL2 EHD4 CLDN5 PRRG3 MPHOSPH9 ZC3H3 MAPK7 PTPN13 SH2D3C TMEM54 KRABD5 LRRC37A2 ITGA3 EFEMP2 PPM1E ECE1 SCARF2 DHCR7 DUSP7 NINJ1 CNRIP1 PLXND1 MARCKS DBP PSMC1 FASTKD1 HIPK1 RASL11A MISP3 ZNF189 SENP3 CTIF HLA-A RIPOR1 SLC61A1 YJEFN3 ECHDC2 ROBO4 CRKL CCM2L CHST15 TFE3 PITHD1 C11orf96 THAP4 WWC3 DGCR2 SPATA7 NDUFC1 TSPO TMEM200B ST6GAL1 CREG1 CDH5 LHX6 PPP1R18 GJB2 MRAP2 STRADB TBXA2R CCDC71L MAPDA PCBP1 SHROOM2 ZNF85 TAB3 SYT15B EFHC2 ZNF628 ZNF345 COPRS ARTN MACC1 ZBTB7C SELP DCLRE1B TSPAN14 KCNK15 PDE2A BRI3 PTGIR CPS1 ABCC5 ITM2B DMXL2 MPL ZNF454 EVA1B DVL1 MICB DHRS13 RNF41 SLC3A2 ATN1 RAVER1 RTL8C HOXC10 GIT1 ETFDH BOC CLIP3 MAGEE1 GPR176 TECR OTUD1 PTPN9 GRIA2 RNF208 HCFC1R1 RAMP3 NRGN CLEC14A THEM4 ZNF91 ZNG1F GNA12 SF3B4 PNN RUSC2 ZNF408 DIPK2B FTL KLHL36 CENPB ZNF322 MPG ADRA2A FXYD5 CEBPA SCARF1 OR52N1 PCDH1 PACS1 CCDC146 SAFB2 HIC1 PLAT ZNF404 FOXK1 ANKRD26 TLE3 MECP2 DECR1 CEP128 LSAMP ADRA1B KRT18 RBBP8 ZNG1E TSGA10 TESK1 YWHAH TEKT3 PCOLCE2 NUDT13 RNASE1 CTF1 ZDHHC11 TRIM8 PON3 KITLG RUNDC1 SCARB1 ACKR4 ECRG4 BAHD1 ASMTL EXTL3 REPS2 PCIF1 RPAP2 TGFB1 DKK3 SHISA5 RAI1 GALNT18 KCTD2 TCAF2 REPIN1 PPP2R5B SFT2D3 PLEKHF1 CD163L1 CCDC85B DNAI7 TMEM50A ZNF835 SIX5 H1-10 APLNR HLA-C GRK3 CFAP70 SLC24A2 ARHGAP1 PMFBP1 TMEM88 CCDC126 GNS CSTB PHF13 TMEM51 ATP1A2 SYT9 RELA LIAS CYP4V2 EFCAB7 NME7 TNFRSF21 ADIPOR1 TRAK1 XRCC2 PRAG1 VIM WBP2 BHMT2 SOCS1 ARHGEF2 FBLN7 PELI3 AQP1 UBE2T TMCC2 METRNL SLC35F1 ZNF266 ESAM RTL8B UBE2D2 ZNF492 TLN1 SRBD1 MME LIN7A BCL9L NCEH1 CAMSAP1 CKLF ADCY9 HSD3B7 CPAP PCDHB8 LOC728392 MRPL34 MTERF2 AIP ZGRF1 COPS6 RNF148 NRARP ATP6V1F MAP2K1 PHF23 N4BP2 BCL7C BRCA1 SIRAL2 EPN1 CXCL16 NAA38 SPACA6 MNT TIE1 FBXL14 CRIP3 FTH1 ARL17A PAM16 FLI1 GOLGA8B PTGER4 SLIT3 DACT3 ENO2 SSH1 ZNF514 CD151 SLC35B3 SPATA18 EGFL7 R3HDM4 ZNF777 FHL2 HAP1 GPR173 CLSPN RAB3IL1 EDC4 PLBD2 SDR39U1 FANK1 NIPAL4 VAMP2 ZNF768 RARRES2 SGPP2 ERAP2 GPC1 SERTAD2 MAF1 VPS11 CARHSP1 FZD4 CLDN23 CARD10 BRSK2 COXFA4L2 SMAD6 MSC GOLGA6L10 ZNF503 MARCHF2 AMIGO1 AKAP7 PRKG2 IP6K1 GRID1 CRAT ARSI FPGT-TNNI3K XAB2 ZNF528 FCMR SLC44A2 BCL7B CNTRL ZNF397 NOAZFP S1PR1 MIEF2 DAP HPS6 RNF133 IFNGR2 ARF1 CDC42EP1 TSPAN7 ALDH4A1 PCGF2 NCBP2AS2 PAPOLB ZNF721 THRA MEX3D PDLIM2 SPA17 FNDC4 SLC15A3 PTGIS RFLNB ZNF320 TGFBR2 RAB43 FADS3 TTLL5 FLYWCH1 PPP1R16B DSG2 NR2F6 ZNF83 GNAI2 DLGAP3 MRPS2 GTF2A1L LRATD2 CERS2 TAX1BP3 SLC27A6 RNH1 EFEMP1 ZNF471 CBR3 MYORG DCN OR2AG2 C6orf163 GNA11 EIF3G DNLZ CLEC4F UNC80 SMIM8 CETN3 CENPK DIRAS2 MAP7D1 HOXA7 ARHGAP23 FOXL1 AJM1 SLC20A2 HMGN1 AGAP6 GLRX5 RAB11FIP5 ZNF585A ADCY5 SH3BP4 PKD1 FST PTGFRN HLX LAMP1 POFUT1 TET2 RSPO3 IMP3 SEMA6B MMRN2 DMGDH ZNF737 TRIM47 CLPTM1L ADAM15 PLCL2 ABHD14A COL28A1 ACOT7 REX1BD HS6ST2 TNFSF12 DOC2B CLU PRKD2 ACER2 TINAGL1 MYOC IRF2BPL JDP2 CX3CL1 CASQ2 FAM43A TBC1D2 C15orf61 CDCA7 VASN LOC102724428 EFHD2 FSTL3 RPS6KA5 KIF21A PRG4 VEGFD TBC1D3L REM1 PAPSS2 FAM50B AXIN1 PCDH12 ZNG1B SLC45A4 PLEKHO2 DAAM2 GSTO2 PECAM1 KIF26A MB21D2 WIZ VAMP3 GLIS2 SMIM29 GALNT15 PSTK S100A10 GNB2 NEFM PMP22 DHFR ZBTB7B DEGS1 XAF1 ZNF805 FZD8 GOLGA8A MCAM TSPAN4 TP53I11 MAFB PDLIM1 UBQLN2 CRLF1
Column: jciinsight-7-160274-s009.txt--Ensembl_ID
Caption: Supplemental table 2

Genes (1047): BAIAP2 TOR1AIP2 GLIPR1L2 AFAP1L2 CCR3 CFB SLC7A5 UBC ANGPTL2 MROH6 CCDC85C CIT NT5C NEGR1 CTF1 PSMG2 KCNMA1 IQCF5 RAB34 TEDC1 DDR2 LRRC61 PCDH19 EGR2 PAX4 TUT4 VPS16 GRIP2 CPA3 TIGD7 AGAP1 PPP1R16B SIRT5 SPATS1 CCDC149 CTDSPL DLL1 GP1BB LRRFIP2 TGFBI MATCAP1 VIT HSD11B2 SYNGR1 TAPT1 NFASC COXFA4L2 CFAP61 SORT1 MSC NFE2L1 TIPE3 MITF RGL3 LIME1 HSPB3 LVRN SH3BP2 TTK GFI1B SLC3A1 PLCH1 DUT MMP2 CACNA1C CRACD TADA2B ADAMTS14 PRB2 CALD1 MTSS2 SIPA1L1 METTL25 B4GAT1 CFAP44 SFRP2 TNXB VEPH1 CD200R1 AGRN TSLP SLC25A48 MADCAM1 CNTN4 NGEF STARD13 SEMA5B NAV2 C1QTNF3 GSK3B HAND2 TGFB3 TBXA2R GABBR1 RSKR NCOR2 SEMA4B C1QL1 SYNPO2L TNFAIP3 HPS1 GNAS SPG7 EPS8 ADAMTS9 CYP24A1 TACC2 TMEM181 CCDC71 PROM2 CYB561 BCL11B JCAD CLEC4C FADS1 FOXP1 CYP27A1 SLC2A9 AIFM1 SPSB4 SYCP1 GIPC3 CUX1 A4GALT CACNB2 LCK HPCAL1 SLC2A11 TSC2 HERC5 ARHGEF4 BCLAF3 DCUN1D2 SMTN ADGRG1 LRMDA NANOS2 PARP16 LST1 PLCB2 VWC2 PABPC4L MARCHF10 ZNF580 ERICH3 BICC1 NPPB CTSZ MAGEB16 CIMAP1C CLDN11 COL6A3 ZNF449 ACTA2 GABRB2 MOB3C STAG2 TCEAL2 CD40 GRIK4 AFF3 CRELD1 MSLN TRAF1 TPM4 TMEM100 SHROOM2 SPATA4 KCNH2 SPTLC3 RGS3 SPO11 TIMELESS SLC30A10 PARVB TGFBR2 CACNA1G HIVEP3 ARSG ZNF718 L3MBTL4 EFS CHL1 LONRF2 VWA3B ILF2 WDR88 NDST2 LMNTD1 GATB CNN1 ARRB1 PIK3R1 GPER1 TAT CADPS BCL11A PIH1D1 SLC6A13 DGKZ DYRK4 SERPINI2 PAX6 RAPGEF4 KRTAP12-3 MAGI2 ZFYVE19 SLC35H1 PRSS23 EIF3L CALCA CSF1 SMG6 ZC3H7A LGI4 GPR143 LIMK1 FBXL19 SCRG1 ZBTB7C LZTS3 WSCD2 CMYA5 PCED1A AJUBA TMEM139 ARHGAP22 LTF KRTAP2-4 ECHDC3 CDH13 IFI44 GSE1 METTL23 TBC1D14 C5orf47 PRKAR1B LENG8 MKNK2 PFKFB4 HSPB6 KRTAP17-1 MEI1 RBM3 BRF1 BICDL2 KCNIP4 HOXC5 CASP8 DEFB121 PPP1R3C SCHIP1 ADCY2 RAB2A CDH18 ITPRIP H3C11 SBK2 GALNT5 SNCG RAP1A DNAH7 PLXNA3 CACNA1D RASSF4 HTRA4 TRIM26 CHAD TLN2 NXPE2 MYO1G RIIAD1 RALGAPA2 VPS37A GAB1 EIF2AK4 ZNF577 CPT1A MAD1L1 REM2 KLK11 ZNF154 HOXC10 PPT2 TMEM158 FXYD7 DCTN1 COX7B SPX ATP10A YJU2 GALNT15 XKR6 RCSD1 HOXA9 ARHGEF17 SH2B3 RBM24 ELOA2 COL5A2 KCNE4 FAM135B DACT3 ANKRD30B RUNX1 GRIN2B SIK2 CXCL14 ARHGAP27 RPL39L NECAB1 PRKCB EPB41L5 AK5 MYCBP PRL RGL4 S100A4 AIRE ITGB4 NDUFS2 GRIA3 ATP5MC2 CORO1C ABR SEPTIN9 SLC44A2 S100A13 PKDCC EPN2 COL11A1 TAGLN RCN1 SPATA33 TENM2 TRIM55 SLC16A3 KIR3DL3 NECAB2 SERPING1 LAMA5 LHX6 CFAP100 SPON2 AGAP2 ADRA1A ABCG2 GRB7 IGF2BP3 QNG1 RIN1 ATL2 JPH2 ERCC5 CLU GCNT2 IP6K3 TNFSF13 LEMD1 NPIPB2 PLEKHG3 SHISAL1 RGS4 WNT5A OTOG ZNF205 CCDC66 BTBD17 FOXN3 SLC6A6 STC2 KIR2DL1 DNMT1 AHRR SULT4A1 SLC1A5 RHBG DDR1 FNDC7 NCBP3 SHANK1 JMJD6 KCNH7 ODAD2 FRZB TACC1 CLPSL1 ANXA6 H2BC6 GRM1 ROBO3 FGFR2 ZNF557 YJEFN3 SNTB1 GDAP1L1 ALOX12 MNT OR1J2 CARM1 CAPG PCDHB10 VAMP2 MPP2 KLHL6 PABPC5 ARIH2 ESYT3 KCNA5 SLC17A7 NAV1 PIANP HEXB GNA12 C1GALT1C1 COL21A1 GRM7 ASB18 THBS1 TCAP HMBS AHSP GIGYF1 SMAD3 LRRC7 SH3BGRL STXBP5 TPRG1 KL SLCO4A1 CCDC92 MME KLHL1 LAMB2 RGPD5 DLG2 CNDP1 BST2 SCRN1 LRRC4C IRAG1 IHO1 ESR1 DEFA3 KLHDC8A HOOK2 GRIA2 SPTB ACSF2 XXYLT1 BLCAP CCL23 BCAT1 FAM174B IL13RA1 THNSL1 SIGIRR SND1 SNX16 TTC39C CFDP1 ARMC2 TULP4 DENND2B DEF8 LRFN5 PRKRA FADS2 SCLY AHNAK2 FMOD ITGB3 MYC LCP1 MORN4 TAF4 CIDEC KCNG1 LAX1 CTPS2 TMEM245 C1QTNF1 SPEF2 MEGF10 LOC101926994 CAPS2 LIMK2 PRCD CCDC89 RAPGEFL1 C22orf31 CACNA1I HRH1 MYLK COL16A1 CARD10 LGALS3BP ZNF366 DPYSL3 FGF14 TRIO LRAT PDZRN3 DICER1 SPEM1 FRMPD2 ITPR2 DPP6 WBP1L FAM193A LSM14A HOXD11 TBC1D23 HMGB3 SPACA6 STOX2 FAM124B WT1 PODNL1 KANK1 SRSF7 ARHGAP44 FGF11 ASTN2 PTGIR IGF2BP1 CDK16 C17orf58 HAS3 MPP4 ZBTB38 NPY SPARCL1 SETD3 MEIS1 SLC5A1 CDH23 OPCML TCF7L1 KPNA4 ADAMTS18 GJB6 KALRN KIAA0930 LYST LYPLA2 RASA1 GRHL2 CDKN2A SDC4 ZNF664-RFLNA USP9X COLEC11 ZNF503 REC8 VWA3A GAPDHS CAPN6 SH3RF2 CPEB4 BCL6B MVB12A TBCD SLURP1 NUDT1 CDH10 TRMT112 ADAMTS4 UCKL1 EXTL1 S100A1 FERMT1 KDM2B SOD3 PARK7 ACTN1 H2AC17 CD274 CFAP91 ZNF75A INVS APOM GPHN EGFL7 GPR161 CPB1 PFN2 INSYN2A SYNPO2 GRAMD1B ABCC12 D2HGDH ZNF875 KCNAB1 EMILIN1 CHI3L2 KRTAP12-4 NET1 PLXNB1 LTBP4 HOXB3 USP34 GJA8 NYAP1 COL12A1 GAA PALM COX7A1 IL17RC PLXNB3 TRPV4 POPDC2 PTGDS TUBGCP3 CTXN1 SLC17A8 RAD51AP2 KCNE3 SLC49A3 MDFI ARHGEF3 CDKL1 SHH ZNF250 ERICH6B ENKUR ALPL MCC SPIRE1 TRIM4 GLRA1 AP1G2 LZTS2 NLRP14 OTX2 RUNX3 SLC43A2 ELP5 MTA1 NXN CSNK1E KRTAP4-7 PI4K2B OR4D11 IGFBP3 HOXD10 CAMK1G PM20D1 RBM44 CCDC80 PSMB8 C3orf52 JAML KRABD1 OVOL2 FLNB RACGAP1 PIK3R4 ARTN BCL9 RAI14 ECE1 MFAP4 HYAL2 TSPAN9 TMEM63C CGREF1 MIDEAS C1orf94 PLEC FGD4 EVA1C RRAGB UQCC4 CSMD2 GPR26 HIF3A SHOX2 PDZD8 TRPC4 SIAH3 TP53INP1 HENMT1 DIPK1C LIPE CLIC3 FYN C1GALT1C1L FHIT FKBP10 SPRED2 EXOSC2 HTATIP2 UPB1 WEE1 GAP43 CHST8 NSD1 DTNA APBB1 HLF BCL9L SSC5D RBM46 PPP3CA NXNL2 NDUFA1 ANKUB1 CRH AQP2 HOXA10 NUPR1 FMR1NB DIRAS1 KLF5 NTSR2 FBN3 GRM2 SERTAD4 TPD52L1 AARD FAS CACNG7 NEIL1 PSTPIP1 MMRN2 CMIP NRP2 UTS2B UCHL1 HAP1 SPECC1 TUBA4A SEPTIN4 RARA SOX5 MPPED2 IQCF3 MAP3K7CL MAGI3 GLIS1 TINAGL1 IRS1 NXPH3 CSDC2 LSR DES NCAPH2 TSPAN31 PAPPA FXYD1 MYO1E JAG1 FXYD6 SBSPON LIMA1 ANK3 SPATC1L MCHR1 SIRPG KCNIP2 TXLNB P3H4 TYK2 CSRP1 MCF2L TNRC6C PTK2B HMGN5 KCNT1 HOXB2 PRDM1 CNTNAP2 SEZ6L ASAP1 FOXR2 KRTAP4-16 ZNF679 LIMS3 ASB16 SLC45A1 CTDNEP1 MSH4 NT5DC4 NPEPL1 TCF4 DPRX UPK3A ZNF75D MYO1C PJVK DDX25 RPS15 NKX3-2 SRPK3 GLYATL1 FAM180A ADSL MEGF8 CCDC106 HPCA CACNA2D4 H2BC17 ZNF648 DAGLA SLC16A10 BDKRB1 SAMD4A MAP1A HOXA2 ARSI FBLN7 PRDX5 RGS11 LDLRAD4 ACVRL1 RAX2 MAP7D1 KCNIP1 TDRD5 ANKS1B CCDC88C RAPGEF1 GRHL3 PAX5 C1QTNF6 DNAAF5 SNRPF KRTAP4-8 SORBS2 FRMD4A LRRC2 CELF3 BIRC3 PCDHB15 OR2H1 SPATA18 LOC105375012 ZNF331 IGBP1 ACOT11 JPH4 TCEA2 DEFB124 ELP3 SRCIN1 NEFM LRRN4CL PCDHB1 EIF1B NDUFAF6 LDHC PPP2R5C TH DNALI1 INPP5F TRIM14 MICAL2 ARHGEF26 TRAPPC9 CBLN4 PRRT1 NDUFA9 TRAK1 C1QL2 MBNL3 ZNF581 AXDND1 RASGEF1A IRX2 ACTG2 ZNF638 GSTO2 HTR2A B4GALNT4 MPP1 TRIM29 SYNJ2 PALMD CYTH1 MAGI1 TAGLN3 TAF7L MBD1 SSH1 PROM1 CARHSP1 OR51E1 AMPD3 EIF5A SETD9 MAMSTR ERP44 OLFML3 FBXL22 RHPN2 TVP23A SHC2 MBD3L3 WWP2 LDLR APOBEC3D H4C4 ARHGAP20 WFIKKN2 WIF1 NIBAN1 VSNL1 STARD3 IRF3 SPMAP2L PROSER3 NRG1 LRRC14B TBX20 KRTAP23-1 RARRES2 SNAP91 CD81 TBX4 MAGEB2 UBAP1L SRSF3 RAPGEF5 AOPEP FAM13A ICAM2 PPP2R1B MKNK1 NEK3 PLAT BEST1 SHROOM4 MTHFS GAB2 PCMT1 HEBP1 BOLL CLNK LY75 HLA-DQA2 FRMD4B BAG6 CYGB GP9 ZNF70 PICK1 NRN1L CPT1B PLXNB2 BTBD6 HAMP MON1A DSC3 HOXB1 HACD2 BIK IL4I1 SBNO2 STK40 SGK1 FEZ2 MGAT4B UNC5D SLC1A2 TRIM7 SERPINA4 PRB1 ACP7 BOK PDE4D ARAP3 RWDD3 SLC6A12 RAMP1 SEMA3B CEACAM21 APBB1IP PRF1 ADD2 POLE2 NFATC4 MTMR11 CCDC8 PDE1C EML1 STK39 TIGIT MRM2 MTMR3 CNTNAP4 LTBP3 ACSS3 GABRA5 ZNF214 SELENOM VIPR1 APOBEC3C MRGPRF UACA NBL1 NPY2R WWTR1 TUBA4B SH3PXD2A CLPB CAMK2A GRAMD4 SLC66A2 SLC7A8 ABLIM2 LY75-CD302 LY6K GLRA2 ACTG1 CPXM1 CATSPER2 PDLIM3 CLEC19A INPP5J GREB1 LPP ADGRD1 RCAN1 HEXD NAPRT PIGV GABRA1 ZNF239 CALHM2 KPNA2 IKBKE SNU13 VAPB PTX3 ZNF664 SERPINA5 ARHGEF9 G0S2 SLFN12L ECHDC1 CCDC62 KCNN4 ITPRIPL2 NBDY CYP11A1 TNIP3
Column: jciinsight-7-160274-s013.txt--annot_symbol
Caption: Supplemental table 6

Paper: PMC9714787 (part 1 of 2)
